Gene lists read by software from the paper's tables and supplementary files (Rummagene). Names were converted to human gene symbols, whatever the organism studied; row order is not kept.

Genes (97): RACK1, RPS19, RPL30, RPL13A, RPS27, RPL31, RPS18, RPS6, RPS8, RPL23A, RPLP2, PABPC1, RPS23, RPS4Y2, RPL6, RPS2, RPL13, RPL17, RPS10, EIF3F, RPL14, RPS21, RPL36, RPS16, EEF1G, RPL3L, RPL34, RPL9, RPL37, RPSA, RPL8, RPL39, RPS14, RPS24, RPS3A, RPL3, RPL28, RPS4X, RPS9, RPL10A, RPS20, RPL29, RPS11, RPL27, EEF1B2, RPL10, RPL41, RPL35, RPS27A, RPL27A, NAP1L1, RPS15, RPL4, VIM, RPS3, FAU, EIF4B, TPT1, RPS12, RPL7A, RPS7, RPS17, RPL38, RPL11, EEF1D, RPL7, EIF3H, RPL21, RPL35A, RPL19, RPLP1, RPL15, RPS26, RPL26, RPL18, RPL23, RPL37A, RPS29, RPS5, EEF1A1, EIF3A, RPS4Y1, RPL22, EEF2, RPL12, RPS28, RPL18A, HNRNPA1, RPL32, RPLP0, RPS13, RPS25, RPL5, RPL24, RPS15A, RPL36A, EIF3E
Column: elife-85135-fig3-data3.xlsx-Classical_5_TOP-gene_symbol
Caption: 5’TOP genes (Philippe et al., 2020) and predicted 5’TOP mRNAs (Yamashita et al., 2008; **Figure 3—source data 3**)  Classical and predicted 5'TOP genes

Genes (1577): XRN2, TK2, ST6GAL1, ZC3H10, RPS3, CYRIB, TMBIM6, DTX2, HADH, CRISP3, FAP, RBM4B, MPLKIP, CCT4, HS3ST1, CORO7, OXCT1, HIF1A, ZMIZ1, TBC1D5, ACSS3, ACTB, LNX1, TCTN3, DCAF4, NFKBIZ, SSR3, PWP2, ANPEP, HEXB, NUDT5, WNT3A, TOMM22, STRAP, SF3B5, UTP14A, NME2, CAV3, EPN1, PRCP, NDRG4, HDLBP, SRP54, SUPT7L, MAEL, FSTL1, PLPPR2, GALC, NAP1L1, RPLP2, RAB3D, ANXA11, ADIPOR1, TOX2, GPN2, SMARCC1, PRPSAP1, CTSK, ZNF626, MIGA2, RPL29, ZC3H15, JPT2, NEURL2, ACRBP, HSPA1A, LIN28A, DSP, SPATA20, TPP1, COPZ1, DPYSL2, SF3B3, SRPX2, AP3S2, ARFIP1, UNC5C, RPS15, MYNN, MMGT1, APH1A, ARMC6, ALDH3A2, CYFIP2, ABI1, LYPD1, NR1H3, BTN3A1, GUCD1, E2F6, ACTR8, RBM43, KCNE3, BTN3A3, CHRNA7, ATG7, SLC2A4, JPH4, YIPF5, CHFR, RPS12, ENOPH1, EIF3E, IRAK4, ASAP1, TMEM69, ENO2, GATAD1, POLR1E, SEC23A, RPL5, HR, ENTPD7, TBXAS1, CBR4, RPL9, SUB1, RABGGTB, MAN2A1, PDP2, SNX7, CYTH4, GRPEL2, PFDN5, MRE11, SNX1, SLC1A2, LYPD6, TRIM6, TAF1D, IL1B, HSD17B12, TAOK3, RCBTB1, RETREG2, AJUBA, CD302, CNIH1, ATP2C1, PCDHB15, LDAF1, LTBP3, BLCAP, TRIM11, GUCY1A1, UGT3A2, GID8, ZNF205, SAMTOR, RPUSD4, UBE2Q2, CKMT1B, DHX40, ZNF384, PAX9, SCN4B, SPARCL1, RSL1D1, LNPK, MDH1, PGAP3, LAMA4, CDH16, CLASRP, ZCCHC7, EIF4A2, CREB3L4, VLDLR, RUFY3, TMEM184B, SND1, EXOC3L1, EMB, NF1, PPAT, VAMP3, PERP, ZMYND12, RTN3, RABGGTA, TSC22D1, SORT1, GHDC, STMN3, EIF3D, TNPO2, RPL15, DOK5, CDH13, PEX6, PPIF, NAALAD2, GNS, GTF3C5, SCD, RPL38, CPSF3, SF3B4, LETMD1, ACD, RNF10, RPSA, ZNF195, SCG3, TMSB10, APH1B, MAP3K12, PSMA1, RNF182, SPATA13, BARHL1, MINDY3, DDX24, ORMDL1, HSD17B11, REXO4, SLC25A38, PRR11, TUBB, NCOA4, YTHDF2, F2RL2, DR1, GLB1, PGM1, HSD17B2, CANX, RPL14, JAZF1, RPL3, STAG3, RHOG, TSPAN8, NCAPD2, SPSB2, CCNI, GALM, SLC41A3, SLC13A3, GIT1, RAC1, ADGRG1, CHPF2, DDAH1, RPL23, RCBTB2, CCDC14, MC1R, ST6GALNAC1, THAP10, NDUFS4, NXF3, NIPSNAP3A, PHYHIP, RPS23, XRCC5, RSL24D1, TFG, ACSM2B, CA13, OXR1, SNAP29, FAM3A, RPS4Y1, ATP1A1, ZNF677, MAP2K5, LPXN, USPL1, TKFC, RNASEL, TOP1MT, CLIP4, CD1D, ADGRL3, C7orf25, CMBL, MIS18BP1, HMGCS1, VAT1, TINAGL1, ARHGEF10, HNRNPD, MTMR3, RPL13A, CLNS1A, TOMM7, NFIL3, TMEM97, DCAF8, MTMR2, UBC, EEF1G, THUMPD1, CTNNA1, LIMS2, HNRNPA0, AP1S2, EIF3G, PUS3, CSNK1A1, CLIP3, EIF3H, DGLUCY, BUB3, SCYL2, SLC13A4, UQCRB, RPL19, CHGB, PBXIP1, PRPH, H2BC21, FBLN5, PRMT2, PARP16, STAU1, SCAPER, GRAMD1A, CACNB3, ZNF277, NUP133, UQCRC2, CD22, GPC6, ADGRD1, RPS2, OLFML3, STAT1, EIF2A, ZFAND1, C19orf44, ATP2B4, NUDT13, NPEPPS, UBASH3B, FBXW7, MBNL1, TP53INP2, C2, THG1L, GABBR1, CTNND1, MSC, APEX1, RBMX2, BPNT1, PFKM, TNPO1, ARL14EP, ZNF16, MFSD6L, NCKAP1, DAP3, RPL10A, ZNF446, ZNF395, ABHD13, LRRC49, RAB29, LIAS, RPL37, GPRC5A, GAD1, ARF1, PCDHA3, NRSN2, EPRS1, TXNL4B, TSC2, FCHSD2, KIF1B, PSAT1, NLGN4X, FBXL12, STRADA, UBXN1, TNFRSF1A, RPS13, SRPK2, MYD88, SLC20A2, TPT1, TFPI, KCTD10, OGDHL, UBAC2, GPR37L1, NMNAT2, REEP2, POLH, NDUFS2, TRIM46, RPL4, VCP, GNB5, NOP53, ZNF595, CSK, MMADHC, ZBTB20, LDB3, CYP4X1, PDXDC1, THUMPD3, HSPA8, VAMP2, USP3, IFI44L, ZNF692, RBMS2, RAB24, PLSCR4, PRKCB, PRDX6, S100A14, SH2D1A, RPL31, SERPINH1, TEAD4, OGN, GYS1, ARMCX5, SLC37A4, ZNF430, SPON2, TMED5, SP1, MMS22L, GBP2, SMOX, LSM8, COX7A2L, TNFRSF21, RPL11, PHIP, WDR91, SPOCK1, FMOD, CIAO1, TGM2, FADS2, CYB5D1, SLC23A1, ZNF706, RPL36AL, LITAF, MOSPD2, GDAP1L1, APOL2, VPS33A, DNAJA2, INPP1, PIPOX, FANCG, CNST, ATP1A2, HEMK1, CAPN2, BRD4, SPATS2, ENG, RPL12, MTHFD2, GPAT3, CS, LPAR4, RPS16, HLA-DMA, KLHL41, IPO7, ABCB7, WDR13, LYRM4, DIS3, CDCA8, BTG1, HINT1, RXYLT1, ELP1, REXO5, PDE1A, EXD3, MICB, SERINC1, SLC25A3, MCM5, ELOVL1, EAF1, ITIH2, FLI1, MRPL3, GRAP2, HLA-DPA1, CYP51A1, SYT11, GOLM2, IFT46, GLT8D1, ADGRE5, LRCH1, DPYSL5, CERS5, RELA, ACTMAP, ARFGAP2, SGTA, TUBA1A, MRPL10, PRRT2, TUBA1C, UTP11, HSPA9, GNPDA2, PPT2, CLTC, AIG1, RUVBL1, HSPD1, TKT, MAN1B1, VCF1, SQSTM1, RPL32, EIF4H, CUX1, RPL30, MAGEE1, NAT9, GPHN, ANKRD46, RAB1A, TARS1, ABR, CYP17A1, SEPTIN6, ACSL4, ZNF106, METAP2, SSH3, MALT1, CEP170, EIF2S2, PRR3, ADGRE1, COX4I1, ESD, JAGN1, CRMP1, ELN, CRBN, RPL26, NPC2, KATNA1, IL21R, JAKMIP2, YIPF3, MANBA, CD38, RAG2, NPM1, RPAP1, SEPTIN9, PAPSS1, DCTN1, TNFRSF10B, ZNF689, GPC3, MAPRE3, GJB1, CDK4, TRIM16, SELENOI, CCT8, TMEM18, ST13, RPL35, SNX5, GHITM, MCTP1, PPA1, SH3BP5, DMAC2, GPM6B, GABARAPL1, LRRN3, CEP57, BTF3, RPLP1, RBM3, VCAN, KLHL6, FMO3, GNL1, GJB6, COX6C, ARMC1, PTPN14, ATP1A3, POLM, ARHGAP26, IL12RB1, BTBD10, RNF4, NNT, EIF3F, UIMC1, RPL8, BMERB1, EPB41L1, SYPL1, KIFC3, BLMH, SHISA5, RGMA, NOL4L, MAP3K9, KPNB1, RMDN1, NSA2, MPHOSPH10, COX7C, INTS6, DBN1, DUSP22, GYG1, HNMT, ZC4H2, PRMT8, HSD17B4, RNF13, TXNDC15, CNOT10, NHEJ1, SLC25A40, CAPN6, DENND2D, PBX1, DDX21, CLDND1, ERMAP, BLK, EIF4B, SEPTIN3, RIPK2, C12orf57, TOM1L1, RPS6, RHOA, TRIM6-TRIM34, DHX38, SPATC1, PSMB5, RIC8A, DHPS, STARD3, PUDP, SMAD1, TNS1, RPL21, NCF2, GLE1, RCN1, SMARCD1, RACK1, ANKHD1, HDAC2, RUSC1, GGCX, PARP10, AKR1A1, ATG13, CINP, ECD, PCDHAC2, POLR1B, CAND1, NFYC, RPS26, ZNF561, IRF2, ARSA, NDUFS5, BFSP1, NRP1, CTSS, AMBRA1, MMS19, CHP1, PRKCSH, HMG20A, SLC35D4, PAPPA, ANKRD10, RAB11A, SSR4, BRD2, EIF3A, SRD5A1, RNF31, SLC9B2, BRK1, NSG2, SLC25A43, HLA-DPB1, CPNE4, RBBP4, PI4K2B, SECTM1, CD48, RPS29, LTA4H, NPC1, CHN2, ADD3, MSH5, ZNF397, RINL, SDCBP, KEAP1, GPS1, C12orf76, RPL23A, RPS3A, VDAC2, PTPRN, CCT3, CFH, AGPAT1, ATF2, MYO1C, PPME1, ABLIM1, RILPL2, SAMM50, CCDC6, COX15, ZNF502, KIF3B, C12orf43, ZNF280D, LRRCC1, TEX19, BMPER, AOAH, FBXO38, SYNPR, WDR6, SCARB2, RRS1, RTRAF, NPY1R, ZBTB26, ZNF621, IPCEF1, LPO, DNAJC11, TXNRD1, MFSD1, LPAR2, RTCA, SREBF2, MICAL1, RPL37A, PRPF6, GNG3, LONP2, B4GALT1, CAPN3, LAMB1, HINT3, SERPINE2, RPN1, POLR2M, COPG2, TMEM9, PDLIM1, ALB, BET1L, PMFBP1, EVI2B, NREP, SUPT4H1, CCDC80, QKI, ADA2, HNRNPA1, SGK1, TOE1, NDUFA10, AIMP1, ZNF418, GFOD2, PRTFDC1, ST6GALNAC2, GBGT1, SEC11A, CCNB1, DSTN, CASQ1, PABPC4, PBLD, ATP6V1H, CIT, TTC27, DDX50, SCAMP5, ADAR, IARS1, MEF2C, SHMT2, CACNG3, TRMT2A, BTK, ARMCX2, NLE1, HMGA1, SGIP1, NAPA, DBF4B, FUBP1, KBTBD6, MBNL2, CD37, HSP90AB1, DNAJC1, SH3YL1, PTPN5, TTC14, VSIG4, MRGPRF, C1QBP, ATP5PO, RPL22, MICA, UBLCP1, PHF1, SLC13A5, TRAPPC2, GMPS, XKR8, WARS2, NKAPD1, VIPAS39, RPL36, SERP1, RPL18, SCOC, DES, ABHD14B, SH3BGRL, CCNC, PHF3, DNAJB12, NOA1, LRPPRC, TMEM204, SLC2A1, PCSK2, TUBE1, EEF1A1, PPP2R1A, EPN2, PRKCE, HJV, ZNF3, ZNF93, MCFD2, COPS2, INSIG1, VEZT, ZNF346, ACLY, PACS1, EIF2D, GFM2, RHOC, GSN, THOC5, NAA60, CHMP3, TCF4, ATCAY, GGNBP2, DCLRE1B, MATR3, VIM, FAM107A, GULP1, USH1C, ANKHD1-EIF4EBP3, IVNS1ABP, CPQ, TMEM45A, NT5E, BAIAP2L1, TMEM50B, MKRN1, ALG9, FTL, ZHX1, ECE1, RPS14, GIMAP6, NOTCH2, NUCB1, SHC1, KLF7, ACTR1A, PEX12, ORC1, SELENON, RCC1, ANLN, MIEF2, NUDT10, ANXA1, TRAF3IP2, PIM1, NECAB3, CHRDL2, PCCB, VARS1, ACAD11, AP2B1, TMEM187, RPL41, RMP64, PPP1R8, WNT10B, SELENOP, SPRYD4, ANKZF1, PKM, CIAPIN1, LMAN1, TCEAL4, TNFAIP8, RPS21, CAMK2D, MISP, ST6GALNAC5, CDCA7, UBA52, MLH1, MYZAP, ELOVL5, LEF1, AOC3, APBB1IP, SPATA7, SNX12, PLD2, ADAD1, GIMAP1, WSCD1, EI24, LIMA1, RPS9, CDC40, MTPN, GPI, TAOK2, SLC38A2, POLR3C, GTF2F1, CD68, HIGD1A, P2RY10, GAPDH, FYB1, ZNF74, HLA-DRA, TOMM20, RPS5, MAN2A2, TSGA13, LPL, MBOAT7, GPALPP1, PCK2, SPG21, DCUN1D5, MRPS25, EFCAB12, GRB2, FBL, CLPS, DYNC1I2, WLS, GPT, SERPINA1, HTATSF1, SERPINB6, TF, COPS3, DDX3X, SLC25A44, LAPTM4B, CD19, ACSM3, JADE1, SORBS2, GSTCD, PLP1, NAT10, PNN, DPYSL3, KDELR2, APOBEC3G, SPMIP4, PTK7, ANP32B, TRIR, PTPN2, CD99L2, TRIM5, PLEKHG5, FCMR, SNAP25, COPS7B, EIF2S3, MTIF2, VMP1, CCIN, NDUFV1, CRTAP, RBFOX1, ATP5F1A, PCDHGB7, DYM, CCNB1IP1, NCAM1, RPL35A, POFUT1, SPECC1, PEBP1, NCAPG, PAX2, HACL1, MED9, NDRG2, TNKS2, DNAJC18, ZNF33B, AASS, PIR, TOP2B, RPL34, FYTTD1, TUBB2A, RPS15A, NCBP1, ST6GALNAC3, INTS3, RPRD1B, PLPPR1, RPS27A, BZW1, DAG1, PPP6C, MIS12, EVI2A, EEF1D, CAMK2G, PRAME, MUC7, PLSCR1, EIF2B5, SLC35B4, EMP1, CDC50A, HSPH1, TPST2, TIMP3, PKN1, SH3GLB1, CBX1, EIF3L, EEF1A2, HHAT, ZNF91, FAM20A, CD1B, RAD21, FTH1, TECPR1, RFC1, ABRAXAS1, DRG2, RAB34, PTK2B, NFKB2, P3H2, HBA2, TBC1D23, GPM6A, SF1, DDX5, MARVELD1, DARS1, RPLP0, HPCA, SLC1A4, ZNF266, RPS19, MOCS2, CZIB, PTGES3, SYT4, GALNT5, HNRNPL, HMGN4, KIF1A, MAN2B1, DCX, GPR137B, ALDOA, ABCA2, TMEM35A, GJA1, PYCR3, AZI2, DDX39B, SERBP1, B3GNT3, VPS33B, BBS12, WDR55, SERPINA5, ZNF92, PAICS, GM2A, EIF3M, PKD1, SRPX, DCTN2, RPS7, CYTH2, CHAF1B, GNAI3, ELAPOR1, SLC25A22, ALDH9A1, LCP1, CA10, TENT2, NHERF1, APLNR, RPL39, KRT19, GTF2F2, PRPF38A, VCL, ERCC3, MID1IP1, EEF1B2, KXD1, OXA1L, DIDO1, HADHA, ARPC1A, STARD10, DOCK1, CAPRIN1, CHN1, CDKN1B, HARS2, TTC17, A2M, STMN2, CD4, XPNPEP3, KLHDC8A, SNX21, RSPO2, RFX5, SLFN12, MCM7, GTF3C3, GRK5, CNDP2, NARS1, RPS8, RPS4X, WAC, LYPLA1, ZSCAN31, CD44, IPO4, EXTL2, SLC3A1, SATB1, WDR1, GMDS, DCAF12, ZNF581, RPS10, UBE2D3, TP53I3, AP4M1, ATIC, ATP6AP1, FUNDC2, RDX, DHX35, SERINC3, AMY2A, SNAPC2, MUSTN1, ADSS2, AP3M1, PRKACB, KIZ, PTEN, CLDN11, AMPD1, RBM7, MRPL53, TCF12, CIRBP, ZNF286A, ATL1, KPNA3, TTLL4, TSN, THTPA, LONP1, EVL, CLMP, PID1, PGRMC1, NFAT5, IGFBP5, PNPO, TRIM2, DUSP1, PPP1R3C, FSCN3, GOT2, VDAC1, GLUD2, ARMCX1, MAP1B, FBXL4, CTPS2, APPL1, EIF3I, PDHB, ERBB3, NONO, LOX, MLC1, IPO5, DNTT, DCTD, MZF1, LYPD5, GRM3, EEF2, HLX, ILF2, BTN2A2, FTSJ3, SMAP1, MFAP1, MRPS27, CAPN1, CAMLG, SIRT2, TXNIP, GRN, BCAN, TAGAP, RPS11, TWSG1, MYCT1, CD164, TOR1AIP1, DCTN4, PPP1R15B, MEIS2, TMEM33, POLE, RPL17, NUCLEOLIN, DBNDD2, FNDC3A, RHOF, DPH5, PPP2R5C, XPNPEP1, DDR1, PRRT1, RPS20, MAP3K11, RPL28, AATF, MAP3K7, TMEM161B, KLC2, MAPK6, RAB3A, TMX3, LIMK2, RAB14, ZBTB6, ATP5MJ, IGBP1, PLP2, FNDC3B, IDS, PDPN, XXYLT1, MGAT1, HAUS4, ICAM3, RPL24, SINHCAF, ACADM, TCF7, RPS28, ZNF426, MYC, AKAP1, KIAA1143, ATXN10, MYO19, POLR1D, CHCHD3, MACF1, MLLT11, UBAP2L, IFT122, GTF2H1, EFS, STRA6, EIF4G2, HADHB, LMBRD1, EXOC4, DDB1, DUSP3, MARS2, TESK2, RPL6, ALCAM, FXR1, PHF13, TRIB2, CAV1, CLTA, NDUFB5, FCGR2A, FNBP4, RPS24, FXYD6, PAQR6, CDC20, RRM1, FCGRT, COPB1, DSCC1, INO80B, MIGA1, ZNF43, TICAM2, NACA, ZNF85, TCAF1, SSR2, TIMP2, GARNL3, GPX4, ASAH1, CNBP, FCGR3A, NELL2, ARF6, UGP2, MFSD11, TMEM101, ICA1, SNRPA, MUS81, ERCC5, GOLPH3L, PNLIPRP1, C14orf93, TYW3, RPL27, NOB1, TMED4, RPL36A, CLCN3, RBM8A, CARD8, NUDT21, ATP5MC2, LAP3, KLHDC4, CD247, RPS25, FN1, MRPS16, IREB2, PIGV, SLC25A11, STAT6, SLC12A6, LGALS1, ELP2, DLAT, FCGR3B, STARD13, EHD2, IMPDH2, OLA1, CCT5, RUBCNL, HNRNPF, PAMR1, STAT5B, GLIS3, CD53, FKBP10, PGD, TTC39B, GPR65, ARSL, STEAP3, LGALS9, EPM2AIP1, ERGIC3, CCR9, SIRPA, PPP1CC, RPS27, LTBP4, MFF, MBP, ELMO2, LZTFL1, TCP1, NSG1, LDLR, WDR12, CCDC32, SYTL1, RPL10, MPP1, TMED7, CFL2, NELFA, GALNT3, LMNA, GDI2, TRIM28, CASC3, RPL18A, RAPGEF4, LDB2, AP2A1, CTNNB1, AZIN1, NUTM1, ALKBH7, NMD3, HLA-C, SMYD5, ARMCX3, UFC1, PSMD13, RPS18, SLC39A1, ME1, POLR3E, MRPL45, LIPA, RNF167, H2AC25, PROCR, TCAIM, USP1, FHIP2B, CDK16, PASK, ZUP1, CAVIN1, PMPCB, ZNF138, TMEM214, EEF1AKMT3, SWT1, SPARC, NDN, KBTBD4, EIF3J, DCPH1, RPL7A, MLEC, AIPL1, TMED10, SUOX, ARRB1, CCNB2, WARS1, USO1, SGCG, PPM1G, SLC33A1, CCNG1, ZNF33A, SARAF, GPR107, TM9SF2, SPOCD1, TACC2, ZNF141, RPL27A, POLR3B, BTN3A2, TIE1, DGKA, BACE2, CACFD1, ISLR, HKDC1, EIF3K, PAN2, RSRC2, BSCL2, NIPSNAP1, ATXN2, TRAP1, FAU, PIAS4, MAVS, NDC1, SRP72, MAPK1, SLC2A12, LCMT1, ROBO4, AGAP3, PRPS2, SYBU, SEC61A1, GLUD1, KRT4, UBA2, VTN, DELE1, PIGB, SLFN5, PPWD1, ZCCHC8, PABPC1, KLHL24, KDELR1, RPL7, FGFR1, RPL13, ZNF672, AKT1S1, EDNRA, CFAP68, NSUN4, HMGCR, ZNF276, LDLRAD4, WDFY2, ILF3, APOB, CALHM2, SNX17, NCBP2
Column: elife-85135-fig3-data3.xlsx-Predicted_5_TOP-gene_symbol
Caption: 5’TOP genes (Philippe et al., 2020) and predicted 5’TOP mRNAs (Yamashita et al., 2008; **Figure 3—source data 3**)  Classical and predicted 5'TOP genes

Genes (37): RBM38, PABPC5, SNRPA, TARDBP, IGF2BP1, U2AF2, IGF2BP2, HNRNPCL1, KHDRBS1, KHDRBS2, RBFOX1, NUCLEOLIN, SRSF10, CELF3, HNRNPC, SRSF9, ZCRB1, NOVA2, CPEB3, SRSF1, EIF4B, TIA1, SART3, RALY, ELAVL3, RBM41, PTBP1, ZFP36, DAZAP1, ELAVL2, EIF2S1, YBX1, QKI, KHDRBS3, SF3B4, A1CF, RBM47
Column: elife-85135-fig3-data1.xlsx-Sig_Motifs_3UTR-motif_rbps
Caption: a comprehensive transcript feature analysis of the members of the nine modules (Figure 3A, **Figure 3—source data 1**)  RNA-binding protein motifs in the 3' and 5'UTRs of module genes

Paper: PMC10059687
